Paper: PMC7859264
Gene lists read by software from the paper's tables and supplementary files (Rummagene). Names were converted to human gene symbols, whatever the organism studied; row order is not kept.

Column: fcvm-07-631775.nxml--MCC
Caption: process the PPI network to identify the top ten genes, which are shown in **Table 2**  Top ten genes calculated by five algorithms of CytoHubbaTYROBPLCP2LAPTM5FCER1GCSF2RBCD53FCGR2BCTSSNCF2C1QC
Genes (10): FCGR2B LCP2 CTSS ALOX5AP NCF2 TYROBP LAPTM5 FCER1G CSF2RB CD53

Column: fcvm-07-631775.nxml--DMNC
Caption: process the PPI network to identify the top ten genes, which are shown in **Table 2**  Top ten genes calculated by five algorithms of CytoHubbaTYROBPLCP2LAPTM5FCER1GCSF2RBCD53FCGR2BCTSSNCF2C1QC
Genes (10): CSF2RB F13A1 CTSS ALOX5AP ARHGAP30 MS4A7 C1QC CORO1A NCF2 VSIG4

Column: fcvm-07-631775.nxml--MNC
Caption: process the PPI network to identify the top ten genes, which are shown in **Table 2**  Top ten genes calculated by five algorithms of CytoHubbaTYROBPLCP2LAPTM5FCER1GCSF2RBCD53FCGR2BCTSSNCF2C1QC
Genes (10): LCP2 CTSS CD53 CSF2RB NCF2 FCER1G FCGR2B FGL2 LAPTM5 TYROBP

Column: fcvm-07-631775.nxml--Degree
Caption: process the PPI network to identify the top ten genes, which are shown in **Table 2**  Top ten genes calculated by five algorithms of CytoHubbaTYROBPLCP2LAPTM5FCER1GCSF2RBCD53FCGR2BCTSSNCF2C1QC
Genes (10): INS TYROBP CD53 NCF2 CSF2RB LAPTM5 CTSS FCER1G FCGR2B LCP2

Column: fcvm-07-631775.nxml--EPC
Caption: process the PPI network to identify the top ten genes, which are shown in **Table 2**  Top ten genes calculated by five algorithms of CytoHubbaTYROBPLCP2LAPTM5FCER1GCSF2RBCD53FCGR2BCTSSNCF2C1QC
Genes (10): NCF2 LCP2 LAPTM5 FCER1G FCGR2B CTSS C1QC CD53 CSF2RB TYROBP
